Paper: PMC10217731
Gene lists read by software from the paper's tables and supplementary files (Rummagene). Names were converted to human gene symbols, whatever the organism studied; row order is not kept.

Column: genes-14-00956.nxml--Predictors
Genes (7): SPOP PARP8 PTEN NKX3-1 CCND1 SPP1 CDKN1B
